Paper: PMC4363276
Source: Rummagene, which extracts columns of genes from supplementary tables. Genes are given as human symbols even where the study used another organism, and not in the table's order.

Column: v1.xml-Table_2-Gene
Genes (14): CIMAP1B CMPK2 DDX60 HLA-C IFI44 IFI44L IFIT1 IFIT3 IFITM1 MX1 NLRC5 PDE7A USP17L2 USP18
